Paper: PMC10920792
Source: Rummagene, which extracts columns of genes from supplementary tables. Genes are given as human symbols even where the study used another organism, and not in the table's order.

Column: 41420_2024_1885_MOESM2_ESM.xlsx-ST9_Overlapping_DEGs-Unnamed_1
Genes (13): ITM2B, HSPA5, MBP, LUC7L3, HSP90AA1, TSC22D3, RPL23, JUND, ARID4B, GOLGA4, TTR, KLF6, ACTB
